Source: Rummagene, which extracts columns of genes from supplementary tables. Genes are given as human symbols even where the study used another organism, and not in the table's order.

Genes (328): ABCB4, ABL2, ACIN1, ADAM22, ADAR, ADARB1, ADCK1, ADK, ADPGK, AGER, AHI1, AK2, ALG11, ALG13, AMZ2, ANAPC10, ANK2, AP4S1, APLP2, APOL3, APTX, ARAP1, ARF1, ARHGAP11A, ARHGDIA, ASAP1, ASPH, ATF7IP2, ATL2, ATP6V1H, ATPAF1, ATRN, BANP, BAX, BCAR1, BCLAF1, BMP1, C19orf12, C1D, C3orf18, CACNA1C, CADM1, CAMKK1, CASP10, CATSPER2, CBX5, CCDC120, CCM2, CCNG1, CD101, CD109, CD14, CD302, CD84, CDADC1, CDK5RAP1, CDKN2A, CEP170, CERT1, CFAP69, CGGBP1, CHEK1, CHLSN, CIT, CLEC4A, CMTM3, CREBZF, CTDP1, CTNND1, CUX1, CYREN, DCTN1, DDHD2, DDX39A, DGKG, DHPS, DIDO1, DIP2A, DMD, DNM1, DNMT3B, DPH5, DTNB, DTX2, E2F5, EEF1AKMT3, EIF4G1, EPB41, EPB41L2, ERC1, ERCC1, ESR2, ETS1, EXOC1, EZH2, FAM135A, FAM13B, FAM156A, FAM161A, FES, FOXJ3, FOXN3, FOXP1, FUT2, FYN, GABPB1, GAD2, GAR1, GAREM1, GART, GGA3, GIPC1, GLYATL1, GOLGA8A, GOLGA8B, GPBP1, GTPBP3, GUCY1A1, GUK1, HDAC9, HSD11B1L, HSPBP1, ICA1L, IFI27, IFT22, IFT74, IKZF1, INTS14, IRF5, KCNQ4, KDM4C, KLHL2, KRIT1, LARP4, LEF1, LETM2, LMLN, LRP8, LTBP1, LUZP1, MADD, MAN1B1, MAP4K4, MAP7D3, MAPKAP1, MARK2, MARVELD2, MBNL3, MCFD2, MEF2C, MELK, MEST, MGLL, MIA2, MROH1, MROH8, MSTO1, MTFR1L, MTHFD1L, MTHFSD, MUC15, NADK, NAPA, NBPF3, NCOR1, NEIL2, NEK1, NF2, NFATC1, NKIRAS2, NME2, NPHP1, NSD2, NSUN5, NUDT1, NUSAP1, ODF2, PACS2, PAK4, PAN2, PANK1, PARD3, PBRM1, PCDHGA12, PCDHGA5, PCDHGA7, PCDHGB1, PCDHGB2, PCDHGB3, PCGF5, PDCD2, PDCD6IP, PDE8A, PGAP2, PHB2, PHF14, PHF8, PIK3R5, PIKFYVE, PIN1, PLA2G6, PLEKHG5, PLIN1, PLPP2, PNPLA8, POGZ, POU2F1, POU2F2, POU5F1, PPHLN1, PPIE, PPP2R1A, PPT1, PRDM2, PRXL2A, PRXL2B, PSMA8, PTBP3, PTK2B, PTK6, PTPA, PTPN12, PTPN6, QTMAN, RAB37, RAB43, RAB5B, RASSF5, RBFOX2, RBM39, RBMX, RBPJ, RCAN3, RDH5, RDM1, RFFL, RNF138, RNF146, RPAIN, RPH3AL, RPL13, RUNX2, SCARF1, SERF1A, SETD6, SEZ6L2, SF1, SGO1, SH2B1, SH2D3C, SLAMF6, SLC12A6, SLC25A11, SLC30A5, SLC35H1, SLC41A3, SLC4A3, SMN2, SNX21, SP100, SP110, SPATS2L, SPECC1, SPIRE1, SSBP2, ST6GAL1, STAG2, STAU2, STRADA, SWT1, SYCP3, TBCEL, TBCK, TCF4, TCTN2, TEDC1, TEX264, THRA, TJP2, TK2, TMEM108, TMEM121B, TMEM126B, TMEM25, TNNT1, TNNT3, TNRC6B, TNRC6C, TOR2A, TP53, TPD52L2, TPM1, TRIOBP, TRO, TSLIG3B, UBAP2L, UBE2D3, UBE2H, UBE2L3, UBTF, URI1, USP39, VCF2, VRK2, WDR20, WDR81, XRCC3, YBEY, YIF1B, YIPF1, YY1AP1, ZBTB21, ZFAND1, ZFAND4, ZFP36L1, ZFP64, ZFTRAF1, ZFX, ZKSCAN3, ZMIZ2, ZNF268, ZNF410, ZNF655, ZNF674, ZNF706, ZNF778, ZNF780A, ZNF821
Column: pone.0124638.s011.xlsx-1vs2-sign-gene
Caption: isoforms, 379 (1.6%) appeared to have been derived from a significant alternative splicing change (**S6 File**)  Splicing-FRT.This file contains the complete dataset of the changes in alternative splicing usage in the FRT dataset.(XLSX)  Click here for additional data file

Genes (332): ABL2, ACIN1, ADAR, AGER, AGL, AGTRAP, AK2, ALDH3B1, ALG13, ALG9, ANK2, ANK3, AP4S1, APC, APLP2, ARAP1, ARHGAP11A, ARHGAP25, ARHGDIA, ARID4B, ARMC10, ARMC8, ASAP1, ASPH, ASTN2, ATL1, ATL2, ATPAF1, ATRAID, ATRN, ATXN3, BBC3, BCL2L11, BCO2, BLCAP, BMP1, BPHL, BRD2, BRWD1, BTN2A1, C15orf40, C1D, C9orf72, CADM1, CALHM2, CAMKK1, CAMTA2, CAPN3, CATSPER2, CBFA2T2, CBX5, CCDC120, CCM2, CCNC, CCNG1, CD109, CD164, CD302, CDIP1, CHD3, CHEK1, CHLSN, CLDND1, CMTM1, CNOT10, CNTN4, COLEC11, CSDE1, CTNND1, CTNS, CUX1, CYB5R3, CYBC1, CYREN, DDX39A, DGKG, DHPS, DHRS4L2, DIDO1, DIP2A, DMAP1, DMTN, DNAAF3, DNMT3B, DNMT3L, DTNB, DUS3L, EIF4G1, ENSA, EPB41, EPB41L1, EPB41L2, ERC1, ESR2, FAM13B, FAM156A, FES, FOXJ3, FOXN3, FOXP1, FOXP2, FSD1L, FUT2, GAD2, GAR1, GGA1, GIPC1, GOLGA8A, GOLGA8B, GPBP1, GPR137, GSDMB, GUCY1A1, GUK1, HNRNPK, HSD11B1L, HSD17B13, HSPA12B, HSPBP1, HYAL1, ICA1L, IDS, IFI27, IFT22, IFT74, IGF2BP1, IKZF1, IP6K2, IRF5, KAT5, KCNN3, KDM2A, KLHL2, LDHA, LDLR, LEF1, LGALS3, LIPT1, LMLN, LRP8, LTBP1, LY6E, M6PR, MADD, MAN1B1, MAP4K4, MAPDA, MAPKAP1, MARK2, MBD1, MCM9, MEF2C, MEFV, MELK, MEPCE, MIA2, MROH1, MTFR1L, MTHFD1L, MUC1, NAPA, NCOR1, NECAP2, NEIL2, NF2, NFATC2, NFIA, NFKBIL1, NFYC, NLGN3, NME2, NOL8, NREP, NSD2, NSUN5, NUSAP1, ODF2, OSCAR, PABIR3, PAK4, PARP9, PBRM1, PCDHGA10, PCDHGA2, PCDHGA4, PCDHGA5, PCDHGA7, PCDHGA8, PCDHGA9, PCDHGB1, PCDHGB2, PCDHGB3, PCGF5, PDCD2, PDE4DIP, PDE8A, PDLIM5, PEX26, PGAP2, PHB2, PHF8, PHKA1, PI4KB, PIGT, PIKFYVE, PIN1, PLEKHG4, PLEKHG5, PLGLB2, PMEPA1, POGZ, POLR3H, POMT1, POMZP3, POU2F1, POU2F2, PPHLN1, PPIE, PPIP5K1, PPP2R1A, PPT1, PRDM11, PRKACB, PROM1, PRXL2B, PSIP1, PTBP3, PTK2B, PTPA, PTPN12, PTPN6, PUF60, PXN, QSOX1, QTMAN, RAB5B, RASSF7, RBFOX2, RBM39, RBMX, RCAN3, RDH5, RDM1, RFFL, RGPD2, RMDN2, RNF138, RNF146, RNF185, RPAP3, RPH3AL, RPL13, RPL21, RUNX1, SEC24A, SEMA4A, SERF1A, SEZ6L2, SF1, SHMT2, SLAMF6, SLC11A2, SLC23A3, SLC25A45, SLC26A1, SLC26A6, SLC30A5, SLC9A6, SNX12, SNX21, SP110, SPAG9, SPATS2L, ST6GAL1, STAG2, STAT3, STOML1, STOX1, STRADA, TARBP2, TASOR, TCAIM, TCF4, TCTN2, TEX264, TFG, TGFBR3, THBS3, THRA, TJP2, TLR4, TMEM132A, TMEM25, TNIP1, TNRC6B, TNRC6C, TOM1, TPM1, TRO, TSLIG3B, UBAP2L, UBE2D3, UBE2H, UBE2L3, UBTF, UCHL5, URI1, USP39, VCF2, VRK2, WDR20, YBEY, YIF1B, YY1AP1, ZDHHC16, ZFAND1, ZFAT, ZFP36L1, ZFP64, ZFTRAF1, ZFX, ZFYVE27, ZGPAT, ZMIZ2, ZNF200, ZNF268, ZNF302, ZNF410, ZNF438, ZNF655, ZNF706, ZNF780A
Column: pone.0124638.s011.xlsx-3vs4-sign-gene

Genes (204): ACOT11, ADARB1, ALDH1A1, ALDH1A3, ALDH1L2, ALKBH2, ANAPC11, ANK3, ANKRD11, ANKRD12, ANKRD26, ARHGEF38, ARID5B, ARL5A, ARPP21, ASXL3, ATAD2B, ATP10A, ATP5PF, B3GALT5, BACE2, BAIAP2, BAZ1A, BBX, BCAR3, BEST1, BIRC7, BRF1, C1QL3, CACNB4, CADPS, CCDC73, CCDC85A, CD36, CDK2AP1, CERS6, CHCHD10, CHID1, CHST11, CLCN4, CNTN5, CPEB2, CPEB3, CPS1, CREB5, CSRNP3, CYS1, DAAM1, DGKH, DHRS2, DHRS9, DICER1, DKK2, DMD, DMKN, DMXL2, DNAAF2, DUSP6, EGFR, ESRP1, EVC, EXOC1, FAM111B, FAT3, FCER2, FCRL1, FCRL4, FCRLA, FCRLB, FFAR2, FMN2, FNDC1, FOXN3, FSTL5, GABPA, GAS7, GGT1, GLRA3, GPM6B, GPX1, GRAMD1B, GRM8, H4C5, HCK, HDAC9, HECW2, HEMGN, HHEX, HILPDA, HMMR, HTR3A, HVCN1, ICA1, IL17C, IL1B, INTS6, JDP2, KCNG2, KIAA0040, KTN1, LARP4, LARP7, LCMT2, LCOR, LIG4, LNPEP, LYPD1, MAB21L3, MACROD2, MAG, MAPK10, MAST4, MEF2C, MLNR, MX1, MYBL1, MYBPC2, NAXD, NCAM1, NCOA7, NCOR2, NDRG1, NELL1, NFAT5, NKAIN2, NKX2-1, NPAS3, NRP2, P2RY12, PARD3, PCDH11Y, PCDH17, PELI2, POLE2, POU2F1, POU2F3, PRX, PTGR2, PTPN13, PTPRG, PTPRT, RAB6D, RABGAP1L, RBBP6, RBM47, RCAN3, RRBP1, RTL4, RUNX2, SARDH, SAXO6, SDR16C5, SGCD, SH2D2A, SIGLEC10, SIGLEC11, SLAMF6, SLC1A2, SLC25A24, SLC6A5, SMIM14, SOCS4, SP100, SP110, SPMIP7, SRGAP2, SRMS, SRRT, STIM2, SYNE2, SYTL2, SYVN1, TACC1, TAT, TCF4, TCL1A, TCTN1, TFEC, THSD4, TJP2, TLR10, TMC5, TMEM54, TMEM91, TNFSF11, TNRC6B, TP53INP1, TRMT10A, UCHL5, USP44, VIPR2, VPS13A, VPS13B, WASF3, WHRN, XAF1, YPEL5, ZBP1, ZBTB20, ZBTB37, ZNF483, ZNF568, ZNF655, ZNF74
Column: pone.0124638.s014.xlsx-mRNA-FRTsign-PCEP4all-1st-FRT_significant; pone.0124638.s014.xlsx-mRNA-FRTsign-PCEP4all-1st-PCEP4_all
Caption: adad2 gene was not mapped in any of the mRNA-seq datasets collected (S5 and **S9**)  mRNAseq-FRTvsPCEP4.This file contains the Log2 ratios of the significant total mRNAseq changes in the first biological replicate of the PCEP4 dataset (BJAB-EBNA1-EBER1/2 vs BJAB-EBNA1), matched to their corresponding values in the FRT dataset (BJAB-EBER1/2 vs BJAB-CTL).(XLSX)  Click here for additional data file

Genes (620): ABLIM1, ABLIM2, ACBD4, ACP5, ACTR10, ADA2, ADGRG1, ADM, AFF1, AFMID, AICDA, AK4, AKIP1, ALDH2, ALDOA, ALDOC, ALG14, ALKBH2, AMIGO1, AMPD3, AP3M2, AP4S1, ARHGEF11, ARL15, ARL6IP4, ARPP21, ARTN, ASAP3, ASB13, ASB2, ATP10A, ATP6V1C2, ATP8B2, ATRAID, AURKAIP1, AVIL, B3GNT6, BAIAP3, BANK1, BANP, BAX, BBC3, BCKDHB, BCL2, BCL7A, BCL7B, BEST1, BHLHE41, BIRC7, BLCAP, BMF, BRF1, C19orf12, C1RL, C3orf18, CA11, CA9, CAPN13, CAPN3, CARD8, CARS1, CASKIN2, CBFA2T3, CBX4, CCDC120, CCDC80, CCDC85A, CCL22, CCL3, CCL3L1, CCM2, CCND3, CCR7, CD109, CD24, CD68, CD79B, CDH17, CEACAM1, CEBPB, CEBPG, CELF6, CEMIP2, CFAP251, CHAC1, CHCHD7, CHMP4C, CHN2, CHST11, CHTOP, CIITA, CIMIP2A, CIRBP, CITED2, CLCNKA, CLDN15, CLEC2D, CLGN, CLHC1, CMPK2, CNOT2, COL5A1, CPSF4, CR2, CREB3L4, CRTAC1, CSDC2, CSF2RB, CTDSP1, CUEDC1, CUTA, CXCL16, CYB5D2, CYBA, CYBC1, CYLD, CYP4V2, CYP51A1, CYREN, CYS1, CYTH2, CYTIP, DAG1, DCAF11, DCTD, DCXR, DDIT4, DEPTOR, DERL3, DET1, DIPK1B, DKK2, DMAC2L, DMD, DMKN, DMPK, DNAJB1, DNAL4, DNASE2, DNMT3L, DOC2A, DPP7, DUSP10, DYNLL1, EEF1AKMT3, EEPD1, EFCAB3, EGFR, EHD3, EIF1AD, EIF5A, EIF5AL1, EMP1, ENDOV, ENO2, ENTPD6, ERO1A, ERP29, ESRP1, ESYT2, EXOC7, FAM151B, FAM162A, FAM167A, FAM3A, FBXO43, FBXO44, FCGBP, FCGR2B, FCRLA, FCRLB, FDFT1, FDPS, FES, FGR, FLNA, FMN2, FNIP1, FNIP2, FOSL2, FOXN3, FOXRED2, GADD45B, GBE1, GCNT1, GDF15, GEM, GGT1, GIPC1, GJC3, GLMP, GMPR2, GNB3, GNG13, GOLGA8A, GOLT1A, GPI, GPNMB, GPR137, GPR146, GPR153, GPT2, GRID1, GSTO2, H2AJ, H3C10, HAGH, HAVCR2, HCAR2, HCAR3, HCK, HEPACAM2, HES1, HILPDA, HIVEP3, HLA-DOB, HMGCR, HMGCS1, HMGN3, HOXA1, HOXB9, HOXC13, HPCAL1, HSD11B1L, HSPA1A, HSPA1B, HSPA6, HSPB1, HYAL2, HYOU1, IFFO1, IFI16, IFI30, IFI44L, IFI6, IGFBP2, IGFBP6, IGSF11, IGSF8, IL10, IL17C, IL18R1, IL2RB, IL4R, ING4, INHBE, INPP5K, INSIG1, INTS14, IQCN, IQSEC1, IRF2BP2, IRF4, IRF7, ISG15, ISG20, ISOC2, ITGA3, ITGAE, ITGAL, ITGAX, ITGB1, ITPK1, ITPR3, JDP2, KCNAB2, KCNH2, KCNJ11, KCNJ14, KCNN1, KCP, KDM3A, KIAA0040, KIAA0319, KIAA1217, KLC2, KLF10, KLF15, KLF6, KLHL29, KLK1, KLK2, KLK4, LDHA, LRATD2, LRP2, LRP5, LRRC25, LRRC32, LRRC4, LRRC8D, LSM1, LSP1, LSS, LTBP1, LY9, LYPD1, MAGED2, MAP7, MAPK10, MAPK8IP2, MAPKAP1, MBNL3, MEF2A, MELK, METTL23, MFAP4, MFSD12, MIA2, MIB2, MID1IP1, MIDEAS, MKI67, MMP7, MNMIP1, MON1A, MORF4L2, MOSPD3, MRPL55, MRPS12, MS4A1, MS4A14, MSMO1, MTMR14, MTNAP1, MX1, MXI1, MYB, MYBL1, MYCL, MYO1G, N4BP2L1, N4BP3, NAALADL1, NAXD, NCAM1, NCDN, NCKIPSD, NDRG1, NEB, NEBL, NECTIN1, NEK11, NFIA, NFKBIB, NFYC, NIBAN1, NINJ1, NKAIN4, NKAPD1, NKPD1, NLK, NLRC5, NLRP1, NOTUM, NR1D2, NR2E3, NR4A3, NRN1, NSG1, NUSAP1, OAS2, OASL, OGDHL, OR51E1, ORC1, OSCAR, OXLD1, P2RY8, P4HA1, PAM, PARP15, PARP3, PATZ1, PAX8, PCBP4, PCK2, PDE4D, PDK1, PDK2, PDP1, PECAM1, PEX11B, PFDN5, PFKFB3, PFKFB4, PFKP, PFN2, PGAM4, PGAP2, PGBD2, PGBDF, PGK1, PHACTR1, PHETA1, PIK3C2B, PILRA, PKM, PLEKHG4, PLPP7, PMAIP1, POFUT4, POU2AF2, POU6F1, PPARA, PPARG, PPFIA4, PPIE, PPP1R15A, PRDM1, PRDM11, PRKCD, PRKD2, PRMT2, PROM1, PRSS8, PRUNE2, PRX, PRXL2B, PSAT1, PSEN2, PSMA8, PTPN13, PXDNL, PYCR1, PYGO1, QRICH2, QTMAN, RAB17, RAB37, RAB40C, RABEPK, RABL2B, RAD17, RASGRP2, RASGRP3, RASGRP4, RASL10B, RBM24, RBPJ, RCAN3, RGS1, RGS16, RGS2, RGS3, RHBDL1, RIMS2, RIMS3, RIPOR2, RLF, RNF146, RNF187, RNF24, RNF41, RPL13A, RPL34, RPS19BP1, RPS21, RPS27, RPS29, RPSA2, RRBP1, RRM2B, RSAD2, RSRC2, RUBCNL, S100A13, S100A4, S100Z, SAXO2, SAXO6, SBSN, SDCBP, SDR16C5, SEC14L5, SEMA4A, SERF1A, SERPINB8, SESN2, SETDB2, SEZ6L2, SH3YL1, SHFL, SIRPA, SIRPB1, SLA2, SLAMF6, SLAMF7, SLC10A3, SLC10A5, SLC12A6, SLC16A3, SLC18A2, SLC1A2, SLC1A5, SLC25A25, SLC29A3, SLC2A1, SLC38A5, SLC39A8, SLC43A1, SLC43A3, SLC66A2, SLC6A9, SLC9A1, SMARCA4, SMARCAD1, SMIM26, SMUG1, SNAI3, SNX18, SNX9, SOAT2, SORBS2, SORT1, SOX5, SPIRE2, SPOCD1, SPRED2, SRRT, SSPN, STAT4, STC2, STOML1, SULT1A1, SUSD3, SYNC, SYNGR1, SYTL1, SYTL2, TARBP2, TBC1D10C, TBC1D16, TBC1D8, TBL1X, TCAF2, TCF4, TCTN1, TEC, TEX19, TEX22, TFDP2, THRA, THSD4, THSD7A, TK2, TLR10, TMC5, TMEM129, TMEM156, TMEM205, TMEM219, TMEM74, TMTC1, TNFAIP3, TNFRSF13B, TNK2, TNNI1, TNPO2, TNS1, TP53I3, TP63, TPD52L2, TPM1, TRAPPC6B, TREML2, TRIB3, TRIM55, TRO, TSC22D1, TSEN15, TSPAN11, TSPAN17, TUBA1A, TYMS, UAP1L1, UBA52, ULBP1, UQCRHL, USP18, USP19, USP20, USP44, VAV3, VEGFA, WARS1, WASF3, WDR45, WHR1, WHRN, WNT10A, WNT7B, WSB1, WWC3, YIPF1, YPEL3, YPEL4, YPEL5, ZBTB1, ZBTB43, ZBTB46, ZDHHC4, ZEB1, ZFAND1, ZFTA, ZFTRAF1, ZFYVE27, ZFYVE28, ZNF160, ZNF268, ZNF292, ZNF423, ZNF513, ZNF580, ZNF594, ZNF596, ZNF605, ZNF655, ZNF74, ZNF771
Column: pone.0124638.s014.xlsx-mRNA-PCEP4sign-FRTall-1st-PCEP4_significant; pone.0124638.s014.xlsx-mRNA-PCEP4sign-FRTall-1st-FRT_all

Genes (1052): ABCC1, ABCF1, ABL2, ACADM, ACOT11, ACSL3, ACSL5, ACTL6A, ACVR1B, ACY3, ADAR, ADD1, ADD3, ADK, ADPGK, AFF2, AGER, AGPAT1, AGTRAP, AHCYL2, AHI1, AHRR, AKAP13, AKIRIN1, AKT1, ALDH1A1, ALDH1A3, ALDOA, ALDOC, ALG13, ALKBH2, ALOX5AP, AMD1, AMZ2, ANAPC13, ANGPT4, ANK2, ANK3, ANKFY1, ANKRD11, ANKRD12, ANKRD18B, ANKRD44, ANKRD50, ANO10, ANP32E, ANXA6, AP5M1, APC, API5, APLP2, APPL2, ARB2A, ARHGEF12, ARHGEF2, ARHGEF38, ARHGEF7, ARID4A, ARL15, ARL5A, ARPC2, ARPC4, ARPP21, ASAP1, ASB7, ASCC1, ASIC3, ASNS, ASTN2, ASXL1, ASXL3, ATAD3A, ATF7IP2, ATL1, ATL2, ATN1, ATP10A, ATP1A1, ATP1A3, ATP2C1, ATP5F1A, ATP5MF-PTCD1, ATP5PF, ATP6V0C, ATP6V1E1, ATP6V1H, ATP8B1, ATRN, ATRX, ATXN7, AVPR2, B3GALT5, B4GALT2, BACE2, BAG5, BAIAP2, BANK1, BBC3, BBIP1, BCAR1, BCAR3, BCKDHB, BCLAF1, BEST1, BID, BIRC3, BIRC7, BLCAP, BMI1, BORCS8-MEF2B, BRCA1, BRCC3, BRD9, BRF1, BRWD1, BTBD9, C19orf12, C1D, C1QL3, C2, C3orf18, CAB39, CACNB4, CADM1, CADPS, CALCRL, CALHM2, CALU, CAMKK1, CAMKK2, CAPN1, CARD8, CASP9, CATSPERQ, CBX5, CCDC120, CCDC186, CCDC39, CCDC73, CCDC85A, CCM2, CCNG1, CCT4, CD164, CD1D, CD22, CD38, CD59, CDADC1, CDC42SE2, CDK11B, CDK16, CDK17, CDK2AP1, CDK6, CDV3, CDYL, CELF6, CENPE, CENPL, CEP170, CEP55, CEP85L, CERS6, CERT1, CFAP69, CFL2, CGGBP1, CHCHD10, CHD1L, CHD3, CHL1, CHLSN, CHMP2B, CHMP3, CHPF, CHST11, CHTF8, CIAO2B, CINP, CIRBP, CLCN4, CLEC16A, CLEC18A, CMIP, CMPK2, CMSS1, CMTM3, CNOT1, CNOT4, CNR1, COG6, COMMD3-BMI1, COMT, COPS8, COX11, CPD, CPEB2, CPSF7, CREB5, CREBRF, CREBZF, CREM, CRTAC1, CRYZ, CSAD, CSRNP3, CSRP1, CTBP1, CTDP1, CTNND2, CUX1, CXCL11, CYB5R3, CYBC1, CYREN, CYS1, DAAM1, DACT3, DAG1, DAXX, DAZAP2, DBNDD1, DCAF17, DCAF8, DCP2, DCTN1, DDR1, DDX39A, DEDD, DEF8, DEK, DEPDC5, DGKZ, DHRS2, DHRS9, DHX36, DHX40, DIDO1, DIP2A, DIS3L, DKK2, DLGAP5, DMD, DMKN, DMPK, DMXL2, DNAAF2, DNAJC25-GNG10, DNAJC7, DNHD1, DNM2, DOCK8, DOK3, DPF1, DPY19L2, DRC8, DTNB, DUSP6, DYRK1A, E2F5, ECHDC1, EDEM2, EEF1AKMT3, EEIG1, EGFR, EHD3, EIF5A, ELF2, ELK3, ELOVL1, ELOVL6, ELP5, EML2, ENAH, ENO1, ENOSF1, ENTREP1, EPB41L1, EPB41L2, EPB41L5, EPS15, ERAP1, ERAP2, ERBIN, ERC1, ERCC6, ETF1, EVC, EXD2, EXOC1, EXOC4, EXT2, EZH2, FAM13B, FAM156A, FAM161A, FAM178B, FAM184A, FAM193A, FAM3A, FAM53C, FAT3, FBXO11, FBXO31, FBXO44, FCER2, FCRL1, FCRL4, FCRLA, FCRLB, FES, FFAR2, FGD3, FGD6, FGGY, FKBP1A, FKBP5, FKBP7, FLNB, FMN2, FNDC1, FNDC3A, FOXJ3, FSTL5, FTSJ1, FUS, FUT8, FXR1, FYTTD1, G3BP2, GABPB1, GAD2, GALC, GAR1, GAS7, GBA1, GCH1, GDPD1, GEM, GEMIN7, GEN1, GFI1, GFM2, GFOD1, GGA3, GGCX, GHDC, GIGYF2, GLT8D1, GLYATL1, GNAQ, GNAS, GNL3, GOLGA7, GOLGA8B, GPI, GPN1, GPR137, GPR160, GPX1, GRAMD1B, GREB1, GTF3C2, GTPBP3, GUCY2D, H2AJ, H4C5, HADH, HCAR3, HDAC8, HDAC9, HDGF, HDHD5, HECW2, HEMGN, HHEX, HIF1A, HILPDA, HMMR, HMOX2, HNRNPK, HNRNPR, HOMER2, HOMER3, HOXA1, HPS4, HPS5, HRK, HSD11B1L, HSPA12B, HSPBP1, HSPE1-MOB4, HYLS1, ICA1, ICA1L, IDS, IFT22, IFT80, IGF2BP1, IGSF21, IGSF8, IKBKB, IKBKE, IKZF1, IKZF3, IL17C, IL1B, IL2RG, ILRUN, IP6K2, IPO8, ISY1-RAB43, ISYNA1, ITGAD, ITGAV, ITGB1, ITGB6, JDP2, JMJD1C, JPT1, KANSL1, KATNAL1, KCNAB2, KCNG2, KCNH2, KCNIP2, KCNN3, KCTD7, KDM5C, KDM8, KIAA0586, KIAA0930, KLF7, KMT2A, KNSTRN, KRAS, KTN1, KYAT1, KYNU, L1TD1, LACTB, LANCL1, LARP4, LARP7, LAS1L, LBR, LCMT2, LCOR, LDHA, LDLRAD4, LEF1, LEMD2, LEPROT, LETM2, LGALS1, LIG4, LIMK1, LITAF, LMLN, LMNA, LRP2, LRP8, LRR1, LRRC25, LRRC8D, LRRC8E, LRRFIP1, LTB4R, LTBP1, LUC7L2, LUZP1, LYPD1, LYRM2, M6PR, MAB21L3, MAFG, MAG, MAN1B1, MANEAL, MAP4K4, MAP6, MAP7D3, MAPK9, MAPKAP1, MARK2, MARK3, MATR3, MAX, MBNL1, MBNL3, MBOAT7, MCFD2, MCL1, MCMBP, MCRIP1, MCRS1, MDH1, MEF2C, MELK, MFAP3, MGAT1, MGAT3, MGAT4B, MGLL, MIA2, MIB2, MICAL3, MIEF2, MIF4GD, MINDY4, MIXL1, MLNR, MPP1, MPPE1, MPST, MRGPRG, MRNIP, MRO, MROH8, MRPL4, MRPL49, MRPL52, MRPL55, MS4A7, MSANTD3, MTFR1L, MTHFD1L, MUTYH, MVK, MXD3, MXI1, MYBL1, MYBPC2, MZF1, NADK, NADK2, NAE1, NAV2, NAXD, NCALD, NCAM1, NCOA6, NCOA7, NCOR2, NDRG1, NDUFAF3, NDUFB5, NECAP2, NEDD1, NEGR1, NEK1, NEK3, NEK6, NELL1, NF1, NF2, NFAT5, NFATC1, NFATC2, NFKBIL1, NFU1, NFYC, NIBAN1, NIPA1, NNT, NOL4L, NPAS3, NPEPL1, NPHP1, NPL, NR3C1, NREP, NRF1, NSD1, NSD2, NSFL1C, NSG2, NT5C, NT5C3A, NT5C3B, NUDT1, NUDT4B, NUP155, NUSAP1, NXPE3, NXT2, OAS2, ODF2, OGFRL1, OPA1, ORAI2, OSBPL10, OSBPL9, P2RX4, P2RX5, P2RY12, P4HA1, PACS2, PAICS, PAK4, PALM2AKAP2, PALS1, PAM, PANK1, PARP9, PARVG, PBRM1, PCDH11Y, PCDH17, PCDHGA6, PCDHGB4, PCGF6, PCMT1, PDCD10, PDCD4, PDE2A, PDE4A, PDE4D, PDE7A, PDE8A, PDHX, PDS5A, PELI2, PEX19, PGAP2, PGM1, PHACTR4, PHB2, PHF8, PHOSPHO2-KLHL23, PIH1D2, PIN1, PKM, PKN1, PLA2G6, PLAGL1, PLCL2, PLCXD2, PLEC, PLEKHG5, PLEKHM1, PLIN3, PLPP2, PLPP3, PMS1, PNPLA8, POC1A, POC1B, POC1B-GALNT4, POGZ, POLR2M, POLR3H, POMT1, POMZP3, POU2F1, POU2F2, POU2F3, POU3F1, PPARG, PPFIBP1, PPFIBP2, PPIE, PPM1A, PPM1B, PPP2R1A, PPP2R1B, PPP2R2A, PPP2R5C, PPP2R5D, PPP6R2, PPT1, PPWD1, PQBP1, PRDM2, PREPL, PRKACA, PRKACB, PRKD2, PRMT2, PRMT3, PROM1, PRORP, PROX1, PRPSAP2, PRX, PRXL2B, PSMA3, PSMA8, PSMG3, PTBP1, PTGDR2, PTGR2, PTK2, PTK2B, PTPA, PTPN12, PTPN22, PTPRC, PTPRG, PTPRT, QTMAN, RAB11A, RAB11FIP3, RAB31, RAB40C, RAB42, RAB5B, RAB6A, RAB6D, RABEPK, RABGAP1L, RABL2B, RAD23B, RALY, RALYL, RAP1B, RAPGEF6, RARA, RASGRP2, RASSF2, RASSF6, RBFOX2, RBM10, RBM14-RBM4, RBM18, RBM28, RBM34, RBM39, RBM47, RBMX, RBPJ, RBPMS, RCAN3, RDH11, REL, RGS21, RHBDF2, RHOC, RIOX2, RNF14, RNF146, RNF185, RNF213, RNF38, RNF5, RPL15, RPL17, RPL28, RPL31, RPN2, RPS10, RPS10-NUDT3, RPS24, RPS27A, RPS3, RPSA2, RRM2, RRM2B, RTL4, RTN3, RUFY1, RUNX2, RUNX3, RYR2, SAFB, SAMD13, SAMD9L, SANBR, SAR1B, SARDH, SARNP, SATB1, SC5D, SCAF4, SCMH1, SCNN1B, SDC1, SDC3, SDR16C5, SEC14L1, SEC24A, SEH1L, SEMA4A, SEMA7A, SERF1A, SERPINI1, SERTAD3, SESN1, SET, SEZ6L2, SF1, SF3B1, SGO1, SGO2, SH2B1, SHMT2, SIGIRR, SIGLEC10, SIGLEC11, SIN3A, SIRPA, SIRT2, SIRT6, SKIL, SLAMF6, SLC12A4, SLC12A6, SLC19A1, SLC1A5, SLC23A2, SLC24A1, SLC25A1, SLC25A11, SLC25A24, SLC25A25, SLC25A36, SLC26A1, SLC26A6, SLC30A5, SLC34A3, SLC35A1, SLC43A3, SLC5A5, SLC6A5, SLC9A6, SMAD2, SMARCA4, SMG7, SMIM12, SMIM14, SMIM19, SMIM8, SMIM9, SMN2, SMTN, SMUG1, SNTB1, SNX1, SNX12, SNX3, SNX5, SP100, SP110, SP3, SPAG1, SPAG9, SPECC1, SPECC1L, SPMIP7, SPTAN1, SPTSSB, SRGAP2B, SRMS, SRP54, SRSF2, SSBP2, SSBP3, SSR4, ST20-MTHFS, ST7L, STAG2, STAT1, STAT3, STAU1, STAU2, STIM2, STK24, STMN1, STOML1, STXBP6, SUCNR1, SUN1, SYCE1L, SYNC, SYNCRIP, SYNE2, SYPL1, TADA2A, TAF1, TAOK1, TAP2, TAT, TAX1BP1, TBC1D1, TBC1D5, TBCK, TBL1X, TCAIM, TCF12, TCF4, TCHP, TCP1, TCTN1, TECPR2, TENT2, TENT4B, TES, TFDP2, TFEB, TFG, TGFBR3, TGIF2, THAP4, THOC5, THSD4, TJP2, TK2, TLCD5, TLE1, TMBIM6, TMC5, TMCC2, TMED6, TMEM106C, TMEM121B, TMEM184B, TMEM200B, TMEM235, TMEM238, TMEM255A, TMEM54, TMEM65, TMEM91, TNFRSF17, TNFRSF18, TNFSF11, TNFSF13, TNFSF15, TNIP1, TNIP2, TNK2, TNPO3, TNRC6B, TOB1, TOM1, TP53, TP53BP1, TP73, TPD52L2, TPI1, TPM3, TPRA1, TRAF1, TRAF5, TRAPPC13, TRAPPC5, TRAPPC6B, TRIOBP, TRMT1, TRMT10A, TRMT1L, TRMT2B, TRO, TSC2, TSEN2, TSLIG3B, TTC27, UACA, UBA5, UBAC2, UBAP2L, UBE2D1, UBE2E1, UBE2E3, UBE2V1, UBQLN1, UBR7, UCHL5, UGP2, UPF2, URI1, USP39, USP44, USP6, UTP14A, UTRN, UXT, VAMP7, VCF2, VDAC1, VEGFA, VEZT, VIPAS39, VIPR2, VPS13A, VPS13C, VPS16, VPS41, WASF3, WDR17, WDR20, WDR62, WDR81, WEE1, WHRN, WIPF1, WRNIP1, WWC3, WWOX, XBP1, XPNPEP1, XRCC3, XRN1, YIF1B, YIPF1, YPEL5, YWHAZ, YY1AP1, ZBTB10, ZBTB20, ZBTB21, ZBTB37, ZC3H14, ZDHHC8, ZEB1, ZEB2, ZFAND4, ZFAND6, ZFP36L1, ZFP64, ZFTRAF1, ZFX, ZFYVE1, ZFYVE16, ZFYVE27, ZHX1, ZKSCAN5, ZMIZ2, ZMYM3, ZMYM5, ZNF200, ZNF274, ZNF302, ZNF384, ZNF451, ZNF483, ZNF555, ZNF568, ZNF611, ZNF619, ZNF620, ZNF623, ZNF649, ZNF655, ZNF680, ZNF74, ZNF778, ZNF84, ZNRF2, ZPBP2, ZSWIM8
Column: pone.0124638.s014.xlsx-isoformFRTsign-PCEP4all-1st-Gene_symbol

Genes (1009): ABCB9, ABCC1, ABCC10, ABL2, ACIN1, ACP1, ACSF3, ACTR10, ACVR1B, ADA2, ADAR, ADARB1, ADD1, ADD3, ADM, AFF1, AFF2, AFMID, AGA, AGL, AGO2, AGO3, AHCYL1, AICDA, AK4, ALDH2, ALDH4A1, ALDOA, ALDOC, ALG14, ALKBH2, AMIGO1, AMIGO2, AMMECR1L, AMPD3, ANK2, ANKRD11, ANKRD13D, ANKS3, ANP32E, AP1AR, AP1B1, AP3S2, APC, API5, APLP2, ARHGAP19, ARHGAP25, ARHGAP32, ARHGEF1, ARHGEF7, ARL15, ARMCX3, ARPC4, ARPP21, ASAP3, ASB13, ASB2, ASPH, ATF5, ATL1, ATL2, ATP10A, ATP13A2, ATP1A1, ATP2A2, ATP5F1A, ATP5ME, ATRAID, ATRN, ATXN2L, AVIL, B3GNT6, BABAM2, BANK1, BBC3, BCKDHB, BCL2, BCL7B, BEST1, BHLHE41, BIRC7, BLCAP, BMP1, BRWD1, BTN3A3, BUD13, BZW2, C14orf93, C1RL, C2CD4C, C3orf18, CA11, CA9, CAB39, CACNA1C, CACTIN, CADPS, CALHM2, CALU, CAMK2G, CAMTA2, CANX, CAPN13, CAPZB, CARS1, CASKIN2, CBX4, CCDC85A, CCDC88A, CCL22, CCL3, CCL3L1, CCM2, CCND3, CCNDBP1, CCNQ, CCPG1, CCR7, CCT3, CCT6B, CD109, CD24, CD48, CD53, CD59, CD68, CD79B, CD86, CDH17, CDK10, CDK6, CEACAM1, CEBPB, CEBPG, CELF6, CEP170, CEP57, CFL2, CGREF1, CHAC1, CHAMP1, CHD3, CHID1, CHMP4C, CHN2, CIITA, CILK1, CIMIP2A, CIRBP, CITED2, CLCN3, CLDN15, CLDND1, CLEC18A, CLEC2D, CLGN, CLTA, CMIP, CMTR2, CNN2, CNNM2, CNOT2, CNOT4, CNTROB, COL5A1, COQ8A, CORO1B, COX11, CPNE1, CPSF4, CPTP, CRCP, CREB5, CREBRF, CREBZF, CRTAC1, CSDC2, CSF2RB, CTDP1, CUEDC1, CUX1, CXCL16, CYB561D1, CYBA, CYBC1, CYLD, CYP2R1, CYP4V2, CYREN, CYS1, CYTIP, DAG1, DAZAP2, DBNDD1, DCAF11, DCLRE1C, DCXR, DDIT4, DELE1, DENND10, DEPTOR, DGKH, DHX35, DIDO1, DIP2A, DIPK1A, DIPK1B, DIPK2A, DIS3L, DKK2, DLG1, DLG3, DMAC2, DMAC2L, DMD, DMKN, DMPK, DMTF1, DMTN, DNAJB1, DNAJC7, DNAL4, DNASE2, DOC2A, DOCK8, DOK3, DPP7, DROSHA, DSE, DSEL, DUSP10, DYNLL1, DYRK1A, E2F5, E2F6, ECD, EEF1D, EEIG1, EEPD1, EFCAB3, EGFR, EHD3, EIF4ENIF1, EIF4G1, EIF4G2, EIF5A, EIF5AL1, EIF6, ELAC2, ELMO2, ELOC, EML4, EMP1, ENDOV, ENO1, ENO2, ENO3, ENSA, EPB41L1, EPB41L2, EPHA1, EPS15, ERAP1, ERAP2, ERBIN, ERCC6, ERN1, ERO1A, ERP29, ESRP1, ESRRA, ESRRG, ESYT2, ETF1, ETNK1, EXOC1, EXOC4, EXOSC7, FAM111A, FAM111B, FAM120C, FAM13B, FAM151B, FAM162A, FAM163B, FAM167A, FAM3A, FANCB, FANCC, FBLN5, FBXO11, FCGBP, FCRL1, FCRLA, FCRLB, FDFT1, FDPS, FGD3, FGFBP2, FGGY, FGR, FLCN, FMN2, FNIP1, FNIP2, FOSL2, FOXJ3, FOXP1, FOXRED1, FXR1, FYTTD1, GAA, GABPB1, GADD45B, GALNT14, GBE1, GCNT1, GDF15, GEM, GEN1, GFI1, GGA1, GGA3, GGT1, GJC3, GLG1, GLMP, GM2A, GMPR2, GNAI2, GNAS, GNB3, GNG13, GNGT2, GOLGA8A, GOLGA8B, GOLT1A, GPI, GPN1, GPNMB, GPR146, GPR153, GPT2, GRID1, GRK6, GSDMB, GTPBP3, GUCY1A1, H2AC6, H2AJ, H3C10, HAVCR2, HCAR2, HCAR3, HDGF, HDHD5, HEPACAM2, HES1, HIF1A, HILPDA, HIVEP3, HLA-DOB, HMGCS1, HMGN3, HMMR, HNRNPK, HOXA10, HOXB9, HOXC13, HPCAL1, HSD17B4, HSP90B1, HSPA1A, HSPA1B, HSPA6, HSPB1, HYAL1, HYLS1, IDS, IFFO1, IFI16, IFI30, IFI44L, IFITM3, IFT80, IGFBP2, IGFBP6, IGSF11, IKBKE, IKZF1, IKZF3, IL10, IL17C, IL18R1, IL2RB, IL4R, ILRUN, IMPDH1, INHBE, INPP5K, INSIG1, INTS6, IPO8, IQSEC1, IRF2BP2, IRF4, IRF9, ISCU, ISG15, ISG20, ISYNA1, ITGA3, ITGAE, ITGAL, ITGAX, ITGB1, ITGB2, ITPR3, JDP2, KCNJ11, KCNMB4, KCNN1, KCNN3, KCP, KDM2B, KDM3A, KIAA0040, KIAA1217, KLC2, KLC4, KLF10, KLF15, KLF6, KLHL29, KLHL7, KLK1, KLK4, KTN1, LACTB, LAS1L, LBR, LDHA, LEMD1, LEMD2, LEPROT, LIG4, LIMS1, LRATD2, LRCH1, LRP2, LRP5, LRP8, LRRC24, LRRC25, LRRC32, LRRC4, LRRC8D, LRRFIP1, LSM1, LSM5, LSS, LTBP1, LUC7L2, LY9, LYSMD2, M6PR, MAP3K3, MAP7, MAPRE2, MARF1, MARK3, MAST4, MBD1, MBNL3, MCFD2, MDH1, MDM4, MEF2B, MEF2C, MEST, METTL16, METTL26, MFAP4, MGAT3, MGLL, MIA2, MIB2, MICAL3, MID1IP1, MIDEAS, MIF4GD, MMP7, MNMIP1, MON1A, MORF4L2, MPP1, MPPE1, MPST, MRNIP, MRO, MRPL43, MS4A14, MTERF4, MTF2, MTFR1L, MTHFD2, MTRFR, MVB12A, MX1, MXD1, MXD4, MXI1, MYB, MYBL1, MYLIP, MYO1G, MZF1, N4BP3, NAALADL1, NADK, NADK2, NAPA, NATD1, NCALD, NCAM1, NCDN, NCOA4, NCOA7, NCOR2, NDC1, NDFIP2, NDOR1, NDRG1, NDUFB4, NDUFV1, NEBL, NECTIN1, NEGR1, NEIL2, NEK3, NEK6, NEMP1, NF2, NFATC1, NFATC4, NFRKB, NIBAN1, NINJ1, NIPA1, NKAIN4, NKAPD1, NKIRAS2, NKPD1, NKRF, NKX3-1, NLGN4X, NLK, NLRC5, NLRP1, NONO, NOTUM, NR1D2, NR2E3, NREP, NRN1, NSD2, NSG1, NUBPL, NUMB, NUP58, NXPE3, OAS2, ODAPH, ODF2, ODF2L, OGT, OR51E1, ORMDL1, OS9, OSCAR, OXLD1, P2RX5, P2RY8, P4HA1, PABPC4, PAICS, PAK4, PALM2AKAP2, PALS1, PAM, PANK1, PANK2, PARP15, PARP3, PBX3, PCDHGA1, PCK2, PCMT1, PDE4D, PDE8A, PDHB, PDIK1L, PDK1, PDK2, PECAM1, PES1, PEX11B, PEX16, PFKFB4, PFKP, PFN2, PGAM4, PGAP2, PGBDF, PGK1, PGM1, PHACTR1, PHKA1, PHTF2, PICALM, PIK3C2B, PILRA, PKIG, PKM, PLA2G6, PLEKHG4, PLEKHG5, PLIN3, PLK4, PLPP7, PMAIP1, PML, PNPLA8, POC1A, POC1B, POFUT4, POGZ, POLR3H, POMT1, POT1, POU2AF2, POU2F1, POU6F1, PPAN-P2RY11, PPFIA4, PPP1R12B, PPP1R15A, PPP2R1A, PPP2R5D, PPP6R2, PPT2, PQBP1, PRDM1, PRDM11, PRELID3B, PRKACB, PRKD2, PRKRA, PRNP, PRSS8, PRUNE2, PRX, PSAT1, PSMA5, PSMB2, PSMC4, PTAFR, PTCH1, PTK2, PTPA, PTPN12, PTPN13, PXDNL, PYCR1, PYGO1, PYY, QRICH2, RAB11A, RAB1A, RAB2A, RAB3IP, RAB40C, RABEPK, RAD23B, RAP1B, RAP1GDS1, RAPGEF1, RAPGEF6, RASGRP2, RASGRP4, RASL10B, RASSF4, RASSF6, RBAK, RBBP7, RBFOX2, RBKS, RBL1, RBM14-RBM4, RBM24, RBM34, RBM38, RBM39, RBM4, RBMX, RBPJ, RC3H2, RELA, RGS1, RGS16, RGS2, RGS3, RHBDL1, RIMS2, RIMS3, RIOK1, RIOX2, RIPOR2, RLF, RNF121, RNF138, RNF14, RNF187, RNF214, RNF38, RNF41, RPAIN, RPL10, RPL14, RPL15, RPL17, RPL31, RPL34, RPL36A-HNRNPH2, RPL8, RPS19BP1, RPS21, RPS24, RPS27, RPS29, RPSA2, RRBP1, RREB1, RRM2B, RSAD2, RSRC2, RTN4, RUBCNL, RUFY1, S100A4, S100Z, SAMD4A, SAT1, SATB1, SAXO2, SCAF4, SCARF1, SCARF2, SDCBP2, SDR16C5, SEC14L1, SEC14L5, SEC24A, SEMA4A, SERTAD3, SESN2, SET, SF1, SGO1, SH3BP5, SHFL, SHMT2, SIRPA, SIRPB1, SIRT1, SIVA1, SLAIN1, SLAMF6, SLAMF7, SLC10A5, SLC11A2, SLC12A2, SLC12A4, SLC12A6, SLC15A3, SLC16A6, SLC18A2, SLC1A2, SLC1A5, SLC23A2, SLC25A25, SLC25A36, SLC2A1, SLC38A5, SLC39A14, SLC3A2, SLC43A1, SLC43A3, SLC46A3, SLC4A2, SLC66A2, SLC6A6, SLC6A9, SLC9A1, SMAP2, SMARCAD1, SMG7, SMIM12, SMIM26, SMIM29, SMIM8, SMN2, SMPD4, SNAI3, SNTB1, SNU13, SNX12, SNX18, SNX9, SOAT2, SOCS5, SP100, SPIRE2, SPMIP7, SPNS1, SPOCD1, SPTAN1, SRPRA, SRRT, SSPN, SSR4, SSU72, STAG2, STARD3, STARD4, STAT3, STAT4, STAT6, STAU2, STC2, STMN1, STOX1, STRADA, STRBP, STX16, STYX, SUCLG2, SUGP2, SUMF1, SUN1, SUSD3, SYCE1L, SYNC, SYNE2, SYTL1, SYTL2, TAF1C, TAP2, TAS1R3, TBC1D1, TBC1D16, TBC1D24, TBC1D8, TBCK, TBL1X, TCAF1, TCF12, TCF4, TCP1, TEC, TEF, TENT4A, TET2, TEX19, TEX22, TFG, TGIF2, THSD4, THSD7A, TJP2, TLCD4-RWDD3, TLCD5, TMEM129, TMEM156, TMEM214, TMEM219, TMEM229B, TMEM25, TMEM74, TMTC1, TMUB2, TNFAIP3, TNFRSF13B, TNFRSF1B, TNK2, TNNI1, TNRC6B, TNS1, TOM1, TOX2, TP53, TP63, TPD52L2, TPGS1, TPI1, TPRG1L, TRAF3, TRAF5, TRAPPC5, TRAPPC6B, TREML2, TRIB2, TRIB3, TRIM55, TRIOBP, TRO, TSC2, TSC22D1, TSLIG3B, TSPAN11, TTC27, TTI2, TUBA1A, TUBB3, TXN, TYMS, UAP1L1, UBA5, UBE2E1, UBE4A, UBN1, UHMK1, ULBP1, UNKL, UQCRHL, UROD, USP18, USP20, UTP14A, VAV3, VCF2, VDAC1, VEGFA, VEZT, VPS13A, VPS35L, WARS1, WASF3, WDHD1, WDR13, WDR20, WDR45, WDSUB1, WEE1, WHRN, WIPI2, WNT10A, WNT5A, WNT7B, WSB1, WTAP, WWC3, WWP2, XPNPEP1, XRCC3, YIF1B, YME1L1, YPEL3, YPEL4, YPEL5, YTHDF2, YWHAZ, YY1AP1, ZBED1, ZBTB1, ZBTB43, ZBTB46, ZDHHC4, ZDHHC7, ZEB1, ZEB2, ZFAND1, ZFP64, ZFTA, ZFTRAF1, ZMYM5, ZMYND8, ZNF138, ZNF160, ZNF268, ZNF292, ZNF331, ZNF410, ZNF423, ZNF425, ZNF557, ZNF580, ZNF594, ZNF623, ZNF653, ZNF655, ZNF706, ZNF74, ZNF771, ZNF780A, ZNF790, ZNF821, ZRANB2
Column: pone.0124638.s014.xlsx-isoformPCEP4sign-FRTall-1st-Gene_symbol

Paper: PMC4487896 (part 1 of 8)
